Paper: PMC3283212
Gene lists read by software from the paper's tables and supplementary files (Rummagene). Names were converted to human gene symbols, whatever the organism studied; row order is not kept.

Column: mv-v18-431.nxml--Unnamed_0
Caption: cytokine concentration between the two glaucoma subgroups, with and without adjustments for axial length (**Table 3**)  Aqueous cytokine concentrations in PACG and POAG groupsCytokinesIL-2IFN-γIL-13IL-17IL-6IL-10IL-12IL-1βTNF-αIL-1RaIL-15IFN-αCCL2CCL4CCL5CCL11CXCL8CXCL9CXCL10IL-7IL-9GM-CSFPDGF-BBBasic-FGFVEGF
Genes (17): CCL11, CCL2, CCL4, CCL5, CXCL10, CXCL8, CXCL9, IL10, IL13, IL15, IL17A, IL2, IL6, IL6R, IL7, IL9, VEGFA
